Source: Rummagene, which extracts columns of genes from supplementary tables. Genes are given as human symbols even where the study used another organism, and not in the table's order.

Genes (14): CCDC102B, EMP1, ENPEP, EPHA3, FEZ1, GFI1, IRF1, NOS2, PCDH9, PDLIM4, RELB, RGS3, SCG2, VIM
Column: Table_2.xlsx-Sheet1-Unnamed_0; fendo-14-1131525.nxml--Symbol
Caption: The Kaplan-Meier survival curve of breast cancer patients with stage TNM I-II (A) and TNM III-IV (B) respectively  Click here for additional data file

Genes (55): ACTG2, ANXA5, APOD, BHLHE41, C1R, CAPG, CCDC102B, CTSZ, EDIL3, EGR2, EGR3, EMP1, EMP3, ENPEP, EPHA3, FBLN5, FEZ1, GFI1, GLIPR1, GPR157, GZMB, HIVEP2, HSD17B6, IGFBP6, IRF1, LAMB3, LAMC2, NCAPD3, NGFR, NHSL2, NID2, NOS2, NOVA2, PAFAH1B1, PAICS, PCDH17, PCDH9, PDLIM4, PLAT, PLCL1, PSPC1, PTGER3, RDX, RELB, RGS3, RHOC, RPLP2, SCG2, SERPING1, SFPQ, ST3GAL1, TM4SF4, TNFSF4, VIM, ZBED2
Column: Table_1.xlsx-TABLES2-Univariate_Cox_analysis_results; fendo-14-1131525.nxml--Univariate_Cox_analysis_results
Caption: was based on a complete list of 760 TME genes, which are listed in **Supplementary Table S1**  The entire list of 760 TME-relevant prognostic genes  Click here for additional data file

Genes (758): A2M, A4GALT, ABHD2, ACSS3, ACTA2, ACTG2, ADAM12, ADAM8, ADAMTS12, ADAMTS2, ADAMTS3, ADAP2, ADARB1, ADCY3, ADD1, ADSL, AEBP1, AGGF1, AGMAT, AIF1, AKAP13, AKT3, ALDH1A3, ALPL, AMD1, ANGPT2, ANGPTL2, ANGPTL4, ANTXR1, ANXA1, ANXA2, ANXA5, APBB1, APBB2, APLNR, APOD, APOE, APOL6, ARHGAP24, ARHGAP29, ARID3A, ARL2BP, ARL4C, ARPC2, ARPP19, ASPN, ATP6V0C, ATP6V0E1, ATP6V1D, ATP6V1E1, AURKA, AXL, BASP1, BCAT1, BCHE, BCL6B, BCL7A, BGN, BHLHE41, BICC1, BIRC5, BMERB1, BNC2, BRCA1, BRIP1, BUB1, BZW2, C19orf73, C1R, C1S, C1orf54, C5AR1, C7, CACNA1C, CACNB3, CALB2, CALD1, CALHM2, CAND2, CAPG, CAPN2, CAPZB, CAV1, CAV2, CBX6, CCDC102B, CCDC80, CCL2, CCL20, CCN2, CCN4, CCNA2, CCNB1, CCNF, CD109, CD163, CD248, CD320, CD34, CD36, CD59, CD63, CD93, CDC25A, CDC25C, CDC6, CDC7, CDCA3, CDH11, CDH5, CDIPT, CDK1, CDK2, CDKN1C, CDR2L, CDT1, CENPA, CENPE, CEP250, CFH, CHAF1A, CHEK1, CHST15, CILP, CLDN5, CLEC11A, CLEC14A, CLIP1, CLU, CMSS1, CNN1, CNPY4, COL10A1, COL11A1, COL12A1, COL13A1, COL14A1, COL18A1, COL1A1, COL1A2, COL3A1, COL4A1, COL5A1, COL5A2, COL5A3, COL6A1, COL6A2, COL6A3, COL8A2, COLEC12, COMP, COPS7B, COPZ2, CORO2B, COX7A1, CPE, CPXM1, CRABP1, CRABP2, CRISPLD2, CRLF1, CRMP1, CSF1R, CSPG4, CSRP2, CSTF1, CTSK, CTSZ, CWF19L1, CXCL1, CXCL2, CXCL3, CYBRD1, CYP1B1, CZIB, DAAM2, DACT1, DBF4, DCHS1, DCLRE1A, DCLRE1B, DCN, DCTN2, DENND3, DEPDC5, DGKA, DHFR, DHX15, DHX57, DIO2, DLC1, DNA2, DNAJC4, DNAJC7, DNM1, DNPEP, DOK5, DPYD, DPYSL3, DTYMK, DYSF, EBF1, EBF2, ECSCR, EDIL3, EFEMP1, EFEMP2, EFHD1, EGR2, EGR3, EID1, ELK3, ELN, EMILIN1, EMP1, EMP3, ENG, ENPEP, ENTPD1, ENTR1, EPB41, EPHA3, EPHA4, EPHB2, EPYC, ERG, ESAM, ESM1, ETS1, ETV5, EVC, EWSR1, EXO1, EZH2, F13A1, FABP4, FANCI, FAP, FARP2, FBL, FBLN1, FBLN2, FBLN5, FBN1, FBRS, FBXL7, FEN1, FERMT2, FES, FEZ1, FGFR1, FIBIN, FILIP1L, FKBP10, FKBP15, FLNC, FLT1, FN1, FOLR2, FOXC1, FOXC2, FRAT2, FRY, FSCN1, FST, FSTL1, FUT4, FXN, FXR2, FXYD6, FYN, GABARAP, GAL3ST4, GAR1, GAS1, GAS7, GASK1B, GCNT2, GEM, GEMIN7, GFI1, GFPT2, GGT5, GINS1, GINS3, GIPC1, GJA4, GLI2, GLIPR1, GLIS3, GLT8D1, GLT8D2, GMNN, GNA15, GNAO1, GNB1, GNG11, GOLIM4, GPM6B, GPNMB, GPR137B, GPR157, GPR4, GPR68, GPRASP1, GPRC5B, GPX3, GPX7, GREM1, GSTM5, GUF1, GZMB, H2AX, HACL2, HAS1, HAUS5, HCFC1R1, HDAC7, HELLS, HEXA, HEYL, HIC1, HIVEP2, HJURP, HMGB2, HNRNPD, HOOK2, HOPX, HOXA4, HOXA5, HOXA7, HOXB2, HS3ST2, HS3ST3A1, HSD17B6, HSPB7, HSPG2, HTR2B, HTRA1, HUWE1, HYAL2, IFRD2, IGF1, IGFBP3, IGFBP5, IGFBP6, IL12A, IL17RB, IL4R, ILK, INHBA, INPP5K, IQGAP1, IRF1, IRF8, ISLR, ITGA11, ITGA3, ITGA7, ITGAM, ITGB1, JAKMIP2, KANK2, KCNE4, KCNJ8, KDM6B, KDR, KHK, KIF11, KIF15, KIF20B, KIF26B, KIF2A, KIFAP3, KIFC3, KLC1, KLF9, KLHL11, KLK8, KRT16, KRT6A, KRT6B, LAMA3, LAMA4, LAMB3, LAMC1, LAMC2, LAMP2, LBH, LDB2, LGALS1, LMCD1, LMNB1, LMOD1, LOX, LOXL1, LOXL4, LPL, LRP1, LRRC15, LRRC17, LRRN4CL, LSM6, LTBP2, LTC4S, LUM, LY6H, LY86, LZTS1, MAD2L1, MAFB, MAGED1, MAGEL2, MAP1A, MAP3K13, MAP3K2, MAP7D1, MAPK3, MAPKAPK5, MARCO, MARS2, MCM10, MEF2C, MEIS2, METTL8, METTL9, MFAP4, MFAP5, MFGE8, MGP, MITF, MKI67, MKS1, MLLT11, MMP11, MMP19, MMP2, MMRN2, MN1, MRC1, MRC2, MRPL44, MS4A7, MSLN, MSR1, MXRA5, MXRA8, MYB, MYBL2, MYC, MYCT1, MYH11, MYL9, MYLK, MYO19, MYOF, NAP1L3, NAP1L4, NCAPD3, NCAPG2, NCAPH, NDEL1, NDFIP1, NEFH, NEIL3, NEU3, NEXN, NGFR, NHSL2, NID2, NOG, NOL11, NOP16, NOS2, NOTCH4, NOVA2, NOX4, NPTX1, NR2F1, NRP2, NT5DC2, NUCLEOLIN, NUP205, NUP210, NUP50, NUP85, ODC1, OLFML2A, OLFML2B, OLFML3, OLR1, OMD, ORC1, PABPC4L, PACS1, PAEP, PAFAH1B1, PAICS, PALLD, PALMD, PAMR1, PARVA, PASK, PAXIP1, PBK, PBXIP1, PCDH17, PCDH9, PCDHB11, PCOLCE, PCSK5, PDGFB, PDGFRA, PDGFRB, PDGFRL, PDLIM3, PDLIM4, PDLIM7, PDZRN4, PEAR1, PEG3, PGR, PHF1, PHLDA1, PHLDB2, PILRA, PJA2, PLA2G5, PLAGL2, PLAT, PLAU, PLAUR, PLCL1, PLD2, PLEC, PLK2, PLK4, PLN, PLSCR4, PLXND1, PODN, PODXL, POLE2, POLR1G, POLR3G, POSTN, PPIC, PPID, PPL, PPP1R14A, PPP1R3C, PRELP, PRMT1, PRR5, PRRX1, PRRX2, PSMG1, PSPC1, PTGER3, PTGIS, PTHLH, PTN, PTPN12, PTRH2, PTTG1, PTTG1IP, PURA, PXDN, QKI, RACGAP1, RAD54L, RAI14, RANBP1, RARRES2, RASIP1, RASL12, RBL1, RBM15, RBM34, RBMS1, RBMS3, RBPMS, RCAN2, RCN3, RDX, RECQL4, RELB, RFC4, RGL2, RGS16, RGS3, RGS4, RGS5, RHOC, RHOJ, RIN2, RNF11, RNF7, ROBO4, RORA, RPLP2, RRM2, RRP1B, RUNX2, RUVBL2, S100A11, S100A4, S100A6, SAFB2, SCARA3, SCARF2, SCEL, SCG2, SDC2, SDS, SEC14L1, SELPLG, SERPINF1, SERPING1, SERPINH1, SERTAD2, SETBP1, SF3A3, SFPQ, SFRP4, SFXN3, SGCD, SGK1, SH3GLB1, SHC1, SIGLEC1, SKA1, SKAP1, SKAP2, SLC12A2, SLC12A4, SLC19A1, SLC22A17, SLC24A3, SLC39A1, SLC7A6, SMAD1, SNCA, SNED1, SNRPF, SOX11, SOX13, SOX17, SPAG5, SPAG7, SPARC, SPARCL1, SPOCK1, SPP1, SPTBN5, SRRT, ST3GAL1, STAB1, STARD7, STIL, STK11, STX12, STX4, STX8, SULF1, SUPV3L1, SYNPO, SYT11, TACC3, TAGLN, TATDN2, TCEAL2, TCEAL4, TCF3, TGFA, TGFB1I1, TGFB2, TGFBR2, THBD, THBS1, THBS2, THBS4, THSD7A, THY1, TIE1, TIMM13, TIMP1, TIMP2, TJP1, TM4SF18, TM4SF4, TMBIM4, TMEM119, TMEM161A, TMEM255A, TMEM87A, TMPO, TNFAIP6, TNFRSF12A, TNFRSF1A, TNFSF4, TNS1, TOP2A, TPM1, TPM2, TPST1, TPX2, TRA2B, TRAIP, TREM2, TRIM25, TRIOBP, TRMU, TRO, TROAP, TSC22D3, TSHZ2, TTF2, TUBA1A, TXNL4B, TYROBP, TYRP1, UBE2C, UBE2N, UBQLN2, UHRF1, UNG, URB2, UTP20, VAMP2, VAMP8, VASN, VASP, VCAN, VCL, VGLL3, VIM, VSIG4, VWF, WDHD1, WDR13, WDR18, WDR4, WDR43, WDR45, XYLB, XYLT1, YIPF6, ZBED2, ZCCHC24, ZEB1, ZEB2, ZFAND3, ZNF117, ZNF142, ZNF471, ZNF521, ZWINT
Column: Table_3.xlsx-TME-Unnamed_1
Caption: Correlationship between potential selected TME prognostic genes and prognosis of breast cancer patients. The relationship analysis between prognosis of breast cancer patients and RELB (A), RGS3 (B), EMP1 (C), PDLIM4 (D), EPHA3 (E), PCDH9 (F), VIM (G), GFI1 (H) and IRF1 (I)  Click here for additional data file

Paper: PMC10014861
